Gene lists read by software from the paper's tables and supplementary files (Rummagene). Names were converted to human gene symbols, whatever the organism studied; row order is not kept.

Genes (79): TCN1 SRPK1 SLPI CRISPLD2 ACSL1 HP MANSC1 BPI CA4 IRS2 HLA-DQB1 ADGRG3 ANPEP SLC26A8 HECW2 IL1R2 H2AC18 ORM1 PADI4 NLRP12 QPCT LY96 ACSM3 RGR DYSF IRAK3 GZMK MMP9 SIPA1L2 ATP6V0B TGM3 CPD JCHAIN LTB4R FCGR3B CYSTM1 SLC11A1 ARG1 OPLAH PDLIM7 ROPN1L OLFM4 PYGL ITM2A S100P TMEM121B PFKFB3 MCEMP1 RGS2 HLA-DOB ECHDC3 S1PR5 FBXL13 CKAP4 HLA-DQA1 CEACAM1 CD79A CAMP CLC LCN2 CEACAM8 PRSS33 MTARC1 KLRD1 GPAT3 SLC37A3 CD79B ALPL S100A12 KLRB1 KCNJ15 LILRA3 PGLYRP1 IL7R F5 IL18R1 GNLY IL2RB CHST13
Column: SYB2-19-e70039-s002.xlsx-DEG-Unnamed_8

Paper: PMC12551667
